Paper: PMC13563627
Source: Rummagene, which extracts columns of genes from supplementary tables. Genes are given as human symbols even where the study used another organism, and not in the table's order.

Column: v1.xml-1-Process; v1.xml-2-Degumming_sample
Genes (7): C2 C3 C4A C5 C6 C7 C9
